Source: Rummagene, which extracts columns of genes from supplementary tables. Genes are given as human symbols even where the study used another organism, and not in the table's order.

Genes (9): MMP3 SPP1 CYP27B1 VDR PTHLH KRAS CYP24A1 IRF4 S100A8
Column: 41598_2024_73152_MOESM1_ESM.pdf-3-HER2; 41598_2024_73152_MOESM1_ESM.pdf-3-N

Genes (6): CD163 CD44 CD14 MSR1 CD80 CD200R1
Column: 41598_2024_73152_MOESM1_ESM.pdf-4-Parameter

Paper: PMC11437092
